Source: Rummagene, which extracts columns of genes from supplementary tables. Genes are given as human symbols even where the study used another organism, and not in the table's order.

Genes (7): MYT1L, RHOA, KLHL30, ATP10A, ARID1A, DYNC2H1, CMTM2
Column: 12276_2017_9_MOESM3_ESM.docx-1-Gene
Caption: enrichment kit was used with the given protocol. The captured samples were sequenced as **1**  Supplementary Tables

Paper: PMC5938030
